Paper: PMC7646512
Source: Rummagene, which extracts columns of genes from supplementary tables. Genes are given as human symbols even where the study used another organism, and not in the table's order.

Column: 12864_2020_6895_MOESM3_ESM.xlsx-Table_S3-Unnamed_1
Caption: the substrates of the same kinase families of CDK2 and ATM (see Additional file **3**)  Additional file 3: Table S3. test set of ATM kinase including peptides, interactions, and output scores of all softwares
Genes (22): CDKN2A, CHEK2, TP53BP1, UPF1, FUS, CREB1, BRCA1, PRKDC, ATM, FANCI, XRCC4, POU2F1, MED1, SLX4, TOPBP1, TP53, UBR5, NHEJ1, USP28, RPA2, FANCD2, HUWE1

Column: 12864_2020_6895_MOESM1_ESM.xlsx-Sheet1-Table_S1_Kinases_information_collected_in_KSP
Caption: PhosphoSitePlus [2] and Phospho.ELM [3]. After removing the redundant and missing data, we collected **1**  Additional file 1: Table S1. Kinases information collected in KSP
Genes (271): RIPK2, MAPK7, MAPK8, GRK2, MAP2K3, YES1, STK38L, CDK4, ATM, ENPP3, SMG1, ACVR1B, MAPK10, RPS6KA5, DYRK1B, PRKX, TGFBR1, TSSK4, DAPK3, ERBB2, ERBB4, SGK3, CERT1, PHKA1, MAP4K1, MAPKAPK5, NEK3, LRRK1, STK26, MARK2, RPS6KA4, TLK2, MAP3K1, CAMK4, JAK3, TESK1, FGFR4, CAMKK1, MAP2K1, CAMKK2, TP53RK, MAPK11, LIMK2, RAF1, MYO3A, CLK4, CDK19, MAP4K4, IRAK1, MAP3K2, GSK3B, TGFBR2, RPS6KA2, PRKD2, GSK3A, CAMK2A, DYRK2, GRK7, PDGFRB, NEK11, FGFR3, CDK5, CSNK2A1, RPS6KA3, MAP3K3, TGM2, KSR1, HSPA5, GRK6, GRK3, DAPK2, TLK1, NME2, LIMK1, MARK1, EEF2K, CDC42BPA, CDK13, MAP2K7, FGFR1, MOS, EIF2AK4, PLK2, ROCK1, MAP3K6, MAP2K4, MYLK2, HIPK2, STK11, TTBK2, PAK5, VRK1, MAPKAPK2, PLK4, MAPK9, PRKCI, CLK2, RIPK3, ITK, MAPKAPK3, MAP3K10, CAMK2D, PDGFRA, CAMK2B, CDK10, PRKCB, SGK1, BRSK1, PRKDC, CDK14, AURKC, GCK, SRMS, PKN3, SRPK1, PRKACA, EIF2AK3, NEK6, TTBK1, GRK1, UHMK1, PASK, MYLK, PRKD3, SRPK2, FGR, CLK1, FLT3, CDK1, BRD4, ERN1, CIT, INSR, ULK3, CILK1, PGK1, PIK3CG, MARK3, ULK2, IKBKE, DYRK3, PIK3CB, JAK1, VRK3, PIK3CD, PLK1, PTK2, GTF2F1, ARAF, CDK11B, CDK6, CDK9, FGFR2, MAP3K5, CDK20, NME1, WNK1, JAK2, CSNK2B, WNK3, CSNK2A2, PRKG1, BLVRA, CDK8, DYRK1A, PAK6, IGF1R, BMPR1B, BUB1, PDK1, CDK11A, FAM20C, GRK4, PAK2, MAP2K2, ROCK2, PDK2, MAP3K20, PIK3CA, MATK, TEC, BRAF, ZAP70, STK24, PRKACB, PIKFYVE, EIF2AK1, PRKD1, PBK, CDK3, RIOK3, STK10, AXL, ALK, MAPK1, MELK, EGFR, DAPK1, MAP3K4, TXK, BRSK2, PRKCE, PAK1, KDR, PLK3, ILK, CDK16, LATS1, CDK2, MAP2K6, AAK1, NEK7, PRKCA, SIK2, HIPK1, TNIK, CSK, CHUK, TAF1, BLK, FRK, IRAK4, TBK1, PRKCD, NEK9, NEK2, MST1, PAK4, ATR, MAP3K11, MAPK15, TTK, CASK, WNK4, MAPK3, MASTL, EIF2AK2, BAZ1B, STK17A, CAMK1G, CDK12, PINK1, OSR1, VRK2, NEK1, CDK7, MAP2K5, RIPK1, FLT1, CSF1R, LYN, TEK, IKBKB, CAMK2G, CDC7, PRKCG, STK3, CDKL5, AURKB, GRK5, STK25, LATS2, NLK, PRKG2, WNK2, MAP4K5, PKM, PKN2, PKN1, LRRK2, ULK1

Column: 12864_2020_6895_MOESM4_ESM.xlsx-cdk2score-Unnamed_1
Caption: the same kinase families of CDK2 and ATM (see Additional file 3, Additional file **4**)  Additional file 4: Table S4. test set of CDK2 kinase including peptides, interactions, and output scores of all softwares
Genes (120): RBL2, EEF2, EEF2K, PDCD4, NDRG2, SENP2, DLG1, GIGYF2, NHERF1, MXD1, DAPK1, NFKBIA, RANBP3, MAPT, CDK7, URI1, RBBP8, POLDIP3, MYL12B, RBL1, LIG3, PIP5K1C, POLL, NPM1, BAD, RICTOR, FOXK2, MAPK7, MDC1, CARHSP1, ITGB3BP, MTOR, RPS6, CDC25B, METTL1, MCM7, TSC2, EIF4B, SUPT5H, ANKRD17, WWC1, SF3B1, TSPYL2, CDC34, CDC25C, SIRT2, NPAT, ELF4, RB1, MYL9, UBR5, FOS, TCF3, APAF1, LARP1, FZR1, FMR1, IRS1, MCM4, YBX1, MEF2C, PELP1, PGR, RAD54L, SLC9A1, ESR1, NUCLEOLIN, CDT1, EZH2, CIC, GMFB, SOS1, ZBTB16, ORC2, OSTF1, RECQL4, SCML2, CREB1, ITGB4, CDC25A, TICRR, DEPTOR, ORC1, NR1I2, MCL1, LIG1, ELK4, EPHA2, VASP, INCA1, CCNE1, FLNA, LCP1, TP63, ARID4A, RNF4, TFCP2, RPTOR, GSK3B, STMN1, CHEK1, MCM2, RPS6KB1, BARD1, CDC6, TARBP2, MRE11, TRIB2, RRM2, RUNX1, NCBP1, GLI1, LTC4S, MYL2, MED1, H2BC3, CCT2, AKIRIN2, MITF, RPA2
